Paper: PMC9191665
Source: Rummagene, which extracts columns of genes from supplementary tables. Genes are given as human symbols even where the study used another organism, and not in the table's order.

Column: pnas.2200363119.sd01.xlsx-20180802-GeneName
Genes (553): PPIA, YWHAB, RPL15, DYNC1H1, IDE, FUBP1, PSMA5, EIF3B, HPRT1, PKM, C1R, SAA2-SAA4, RPS15, WARS1, NDRG1, NTMT1, RUVBL2, H4C1, RPL13, SLC4A1, RPL11, STRAP, DDX3X, HPX, APOC4, FASN, PPA1, TALDO1, MYO1E, CLU, ALPL, EIF2S1, APRT, LUM, HSPD1, SERPINB5, GALE, ARPC4-TTLL3, PF4, C1QB, DHX15, FLNA, EIF5, NCCRP1, PSMD7, PAICS, ANXA3, ACTN1, CFH, CPNE1, PSMD1, TXN, AKR1B1, ATIC, AFM, PLIN3, NPM1, MCM5, SERPINA5, DSC1, ALPP, RPSA, SERPINF1, F12, C4BPA, HNRNPA2B1, AARS1, PDCD6IP, EIF3L, MIF, S100A9, SRM, PLS3, BLMH, CD9, ITIH2, C1QC, SSB, PCMT1, FLNB, ECM1, ST13, CST6, ARPC2, PSMD3, PSMA4, PFKP, RPS3A, LACRT, MYL12A, AHCY, TGFBI, GFPT1, GLO1, CALR, RANBP1, PABPC1, AZGP1, C4BPB, RPS6, TPM4, RAN, HDGF, CFHR2, EPRS1, RAC1, RPS4X, FGB, CALML3, APOA4, RPL23A, TYMP, APCS, CBX3, BLVRB, RPS23, CDC37, PFKM, SEPTIN7, AK1, CPN1, A2M, MSN, MTHFD1, CALM2, RPS15A, AMBP, CLTC, XRCC5, KLKB1, CCT7, HINT1, F5, RPS21, SHTN1, CHORDC1, PHGDH, EIF3G, RACK1, CBR1, NUDC, TFG, RPS14, FBLN1, CCT8, PMM2, SEPTIN11, NUDT5, RPL18A, CFP, ANXA1, YWHAE, PUS7, PSMD13, TKT, PAIP1, KPNB1, IMPDH2, TWF1, TCP1, MCM6, NAA50, PSMC5, FDPS, LGALS7, SQSTM1, GSTO1, ANK1, EEF1G, ARPC1B, PDIA6, HSPA9, RPS2, CKMT1A, CKAP4, PCNA, VTN, HSP90B1, LCAT, DARS1, CLIC1, HYOU1, WDR44, EIF3A, NACA, H3C15, TGM1, FN1, PRG4, MCM3, DSG1, PPBP, NAE1, LDHA, IFNA2, CS, UGDH, SH3BGRL3, APOB, RPS11, RPS17, S100A7, ANXA5, SFN, QSOX1, APOC1, NUCLEOLIN, EEF2, COMP, PGAM1, PON1, RDX, GOT1, RPL8, CAPZA1, ASNS, UBA1, PEBP1, HSPA8, DUT, HBB, SYNCRIP, RCC2, TPT1, CHCHD2, PDIA4, CCT4, CFHR3, PA2G4, LRRC47, C6, MDH1, IQGAP1, SLC3A2, RNH1, PSMC4, PRDX1, CP, IDH1, GC, REXO2, RPLP0, NSUN2, VPS35, S100A11, RPL27, RARS1, NQO1, YWHAZ, TUBA4A, DSTN, LCN1, EIF2S3, F2, TES, CAPG, RPL31, SERPINH1, COTL1, KRT10, EIF5B, RBP4, HSP90AA1, TGM3, RPS25, C8B, PPME1, FGG, EIF4G1, PSMD6, LBP, HNRNPK, IGFBP3, P4HB, RPL10A, TAGLN2, MST1, RPL30, TXNRD1, MAT2A, LDHB, RPS16, ALDOA, PFN1, HSPA5, A2ML1, APOA2, PPP2R2A, HNRNPA1, PRDX5, FLYWCH2, ANXA2, PDIA3, RPL35A, LASP1, ARHGDIA, HARS1, ADRM1, TXNDC17, NT5C2, GSDMA, TRIM28, GSN, CTPS1, ALDH9A1, ACLY, C7, PSMD12, C1QA, PDLIM1, RPL24, APOH, ATP5F1A, FERMT3, PAFAH1B1, CTTN, ANXA7, ARG1, ZYX, GSTP1, ENO1, S100A6, OLA1, CMBL, UBE2N, KHSRP, SLC7A5, CAD, LTF, PLG, LANCL1, BUB3, AHNAK, CFL1, GM2A, PSMA3, TUFM, PPIB, RPS13, IGFALS, ETFB, APOC3, HABP2, MAPRE1, PARK7, PGD, HSPA4, SSBP1, APOA1, TUBB, FABP5, ACOT7, RPL17-C18orf32, GAPDH, PLEC, HSPE1, SPRR2D, EIF1AX, CAT, ACTR3, TGM2, SERPINA1, EEF1B2, CD5L, MYH9, TRIM29, NHERF1, TPI1, EIF4E, DYNC1I2, LYZ, GMPS, SBDS, FEN1, PSMA7, ETF1, YWHAG, TLN1, RPS9, DHX9, PSMC1, EPPK1, FCN3, FKBP4, CPS1, ORM2, S100A4, CCT5, PCBP1, JUP, DSP, GSPT1, MYL6, HNRNPD, GLUL, ARF4, ATP6V1A, APOE, PFAS, APOL1, RPS5, SERPINA4, YARS1, CFHR5, PRDX6, RAP1B, VAT1, KPRP, CPB2, FAU, TXNDC5, DPYSL2, RPS28, CLIP1, RPS18, PGK1, S100A8, CSRP1, ADK, KARS1, RPS8, MCM4, HP, CSDE1, JCHAIN, RPS27, CCDC6, HMGB1, SBSN, HSPB1, IPO7, RPL18, GIPC1, UPF1, SERPINC1, PCOLCE, RPS3, SERPINF2, XRCC6, RPL19, RPL26, SERPIND1, C1S, BASP1, APOBEC3A, DDX5, HSP90AB1, KIF5B, ATP5F1B, C8A, RPL28, RPL5, CST3, PROS1, EIF5A, MDH2, STIP1, BZW2, MARCKS, PAFAH1B3, CD55, CSTA, RPA1, MSH2, MAP4, C3, IVL, RPL3, RPL22, GGCT, HNRNPU, RPS20, CALML5, TMEM200C, VARS1, DCD, ITGA2B, AIMP1, RPL12, ASS1, FSCN1, MTA2, PSMC2, PSMD11, C5, SNRPD2, EZR, EIF3H, ARF3, ACTN4, YWHAQ, EIF4H, SERBP1, ITIH1, CCT2, A1BG, SELENOP, TYMS, C2, CRYZ, RPL7A, FGA, PKP1, KNG1, F11, CASP14, MCM7, ITIH4, FOLR1, EIF3I, SERPING1, ADH5, ITIH3, HPR, PRMT1, CTSD, UBE2L3, ACTR2, C8G, CYCS, HMGB3, RRM1, HNRNPC, S100A2, APEX1, GDA, C9, GSTM3, RCC1, RPL9, CACYBP, VCL, HK2, CKB, APOD, PABPC4, NAA15, RPL7, ALDH7A1, NARS1, TARS1, PRMT5, NAA10, CFI, FH, PPL, RPS7, SHMT2, VASP, VCP, PGLYRP2, RPL27A, EIF4A1
